Paper: PMC7922088
Gene lists read by software from the paper's tables and supplementary files (Rummagene). Names were converted to human gene symbols, whatever the organism studied; row order is not kept.

Column: children-08-00153.nxml--Genetic_Mutation
Caption: defects are linked to specific ultrastructural and/or functional anomalies in the ciliary axoneme [18,32]. **Table 2**  Common PCD genetic mutations with associated clinical featuresDNAH5DNAI1ARMC4CCDC103DNAH11CCDC39CCDC40SPAG1ZMYND10CCNO
Genes (10): CCNO SPAG1 DNAI1 CCDC40 DNAAF19 CCDC39 ODAD2 DNAH11 DNAH5 ZMYND10
